Paper: PMC12042318 (part 1 of 3)
Gene lists read by software from the paper's tables and supplementary files (Rummagene). Names were converted to human gene symbols, whatever the organism studied; row order is not kept.

Column: 13073_2025_1473_MOESM1_ESM.pdf-35-PC1
Genes (3): PCSK5, PCSK7, PCSK9

Column: 13073_2025_1473_MOESM4_ESM.xlsx-overlap_DEGs_PTSD-DLPFC_mPFC
Genes (8): ADAMTS9, ARRDC3, CEBPD, COL4A1, CRISPLD2, PHF20, RHOB, UBE2R2

Column: 13073_2025_1473_MOESM4_ESM.xlsx-overlap_DEGs_MDD-sgPFC_mPFC
Genes (212): ABCA6, ABCC10, ABCC8, ACO2, ACTG1, ADAMTS9, ADAMTSL2, AKAP12, ALG13, ALKBH5, AMFR, ANKRD36C, ANKRD7, ARF4, ARHGAP22, ARID5B, ARRDC3, ATF6, ATF6B, ATF7IP2, ATOSA, ATXN7L2, B4GALNT3, BICDL1, BTF3, CAPZA1, CC2D1B, CCDC14, CCDC47, CCDC57, CCDC61, CCL2, CCNT1, CD63, CDAN1, CDC42SE2, CDH18, CDKL3, CDKL4, CFAP46, CHADL, CHD2, CHRNA10, CIB1, CLHC1, CLK4, COL11A2, COL5A3, CORO6, CSPP1, CYP2D6, DEDD, DHRS13, DLK2, DNAJC8, DPEP2, DPY19L2, DYM, EDN3, EME2, ERI3, FADD, FAIM, FAU, FBXL6, FOXP1, GADD45B, GALNT2, GALNT7, GALT, GAN, GAPVD1, GATC, GEN1, GK, GLYCTK, GNL3, GPS2, GRIP2, GUSB, HAMP, HIF1A, HILPDA, HIPK3, HMGB2, HNRNPA1, HSF2, INAFM2, ING3, INO80E, IQCC, KCTD20, KIN, KLHL15, KPNB1, LILRB3, LIMD2, LSAMP, MAN2C1, MAPK11, MAPK12, MCM6, MCM7, MED21, MIEF2, MPHOSPH9, MRPL22, MRPL39, MST1R, MTG1, NACA, NAMPT, NAT9, NCOA1, NEK10, NEMP2, NFIL3, NONO, NUCB1, P4HB, PA2G4, PABPC1, PAICS, PDE1C, PDIA2, PDK1, PFN1, PHF20, PIGN, PLEKHG5, PLOD2, PNMT, POLD2, POR, POU3F1, PRMT7, PSMA3, PSMD3, PTCH2, RAB5B, RALY, RANBP9, RASSF1, RBM22, RBMS1, RGS11, RIOK3, RNF166, RNF19A, RPGRIP1L, RPL13A, RPL14, RPL15, RPL18A, RPL8, RPLP1, RPS19, RRM1, SAR1A, SCYL3, SDF2L1, SEC31A, SEC61A1, SENP2, SERF2, SHQ1, SIRT7, SLC11A1, SLC16A6, SLC38A7, SLX4, SNRPA1, SNRPB, SNW1, SOCS3, SRSF6, SSU72, ST8SIA1, STAU1, TAB2, TAF4, THBS3, THSD1, TIA1, TM4SF1, TMEM120B, TMEM167B, TMEM245, TMEM255A, TMEM67, TMEM9, TNFRSF14, TRIM54, TRIM69, TRMT13, TSPAN7, TTC14, TVP23C, UBXN1, VILL, VWA7, WAC, YWHAE, ZBTB33, ZBTB48, ZNF143, ZNF283, ZNF391, ZNF76, ZNF782, ZNF891, ZSCAN5A

Column: 13073_2025_1473_MOESM4_ESM.xlsx-overlap_DEPs_PTSD-DLPFC_mPFC
Genes (43): ACADVL, ACTN4, ALDH6A1, AP2A2, AP2M1, ATP6V1B2, C12orf57, CACNG3, CAPZA2, CHMP6, CHORDC1, COASY, DHX15, DPYSL4, DPYSL5, DSTN, FSCN1, GLUD1, HADHA, HSDL2, HSPB1, KIAA0513, MACROD1, MYO1D, NAPB, NAXE, NEGR1, NHERF2, OLFM1, PACSIN1, PDLIM7, PIP4K2C, PLCD1, PPM1E, PTPRE, RAC1, RBP1, RHOB, RTN4, SLC32A1, SNAP25, SORD, TMEM163

Column: 13073_2025_1473_MOESM4_ESM.xlsx-overlap_DEPs_PTSD-sgPFC_mPFC
Genes (25): ACAA2, ALDH4A1, ALDH6A1, AP2A2, APOA1, BCLAF1, CRYM, EVL, FUS, GAA, GDI2, HSDL2, HYCC2, LANCL1, LANCL2, OLA1, PHACTR1, PLPBP, PLXNA4, PSME1, PTRHD1, SEC61B, SPARCL1, TGOLN2, TMSB4X

Column: 13073_2025_1473_MOESM4_ESM.xlsx-overlap_DEPs_MDD-DLPFC_mPFC
Genes (28): ALDH6A1, CDC42, DPYSL5, GAD2, GPC1, HSPB1, KIAA0513, LINGO1, MAP6, MCTS1, NAPB, NEGR1, NHERF2, NUMBL, PACSIN1, PDLIM7, PITPNA, PLAA, PPP2R5E, PRDX6, RIMBP2, RTN4, SGTB, SLC32A1, SLC6A17, TLN1, UBE2O, XRCC6

Column: 13073_2025_1473_MOESM4_ESM.xlsx-overlap_DEPs_MDD-sgPFC_mPFC
Genes (13): AHNAK, ARHGEF4, EXOC5, FMN2, IPO7, MVD, MYH11, PPFIA1, RIMBP2, SLC2A1, SURF4, SYAP1, WFS1

Column: 13073_2025_1473_MOESM5_ESM.xlsx-protein_DLPFC-Geneid
Genes (2482): A2M, AAK1, AARS1, AARSD1, AASDHPPT, ABAT, ABCB8, ABCE1, ABHD10, ABHD12, ABHD14B, ABHD16A, ABI1, ABI2, ABLIM1, ABLIM2, ABLIM3, ABR, ACAA1, ACAA2, ACAD9, ACADM, ACADS, ACADSB, ACADVL, ACAN, ACAT1, ACAT2, ACBD7, ACLY, ACO1, ACO2, ACOT13, ACOT2, ACOT7, ACOT9, ACOX1, ACOX3, ACP1, ACSBG1, ACSL3, ACSL4, ACSL6, ACSS1, ACSS3, ACTB, ACTBL2, ACTC1, ACTL6B, ACTN1, ACTN2, ACTN4, ACTR10, ACTR1A, ACTR1B, ACTR2, ACTR3, ACTR3B, ACYP1, ADAM10, ADAM11, ADAM22, ADAM23, ADAP1, ADAR, ADCY1, ADD1, ADD2, ADD3, ADGRB1, ADGRL1, ADH5, ADIRF, ADPRS, ADSS2, AFDN, AFG3L2, AGAP1, AGAP2, AGAP3, AGFG1, AGK, AGL, AGO1, AGPAT1, AGPAT3, AGPAT5, AGPS, AGRN, AGT, AHCY, AHCYL1, AHCYL2, AHNAK, AHNAK2, AHSA1, AIDA, AIFM1, AIFM3, AIMP1, AIMP2, AIP, AK1, AK3, AK4, AK5, AKAP12, AKAP5, AKR1A1, AKR1B1, AKR7A2, AKT3, ALAD, ALB, ALCAM, ALDH1A1, ALDH1B1, ALDH1L1, ALDH1L2, ALDH2, ALDH3A2, ALDH4A1, ALDH5A1, ALDH6A1, ALDH7A1, ALDH9A1, ALDOA, ALDOC, AMER2, AMPD2, AMPH, ANK1, ANK2, ANK3, ANKFY1, ANKS1B, ANLN, ANP32A, ANP32E, ANXA1, ANXA11, ANXA2, ANXA3, ANXA4, ANXA5, ANXA6, ANXA7, AOC3, AP1B1, AP1G1, AP1M1, AP1S1, AP2A1, AP2A2, AP2B1, AP2M1, AP2S1, AP3B2, AP3D1, AP3M2, APEH, APEX1, API5, APLP1, APLP2, APMAP, APOA1, APOB, APOD, APOE, APOL2, APOO, APOOL, APP, APPL1, APPL2, APRT, AQP1, AQP4, ARCN1, ARF3, ARF4, ARF5, ARF6, ARFGAP1, ARFGAP2, ARFGEF3, ARFIP2, ARHGAP1, ARHGAP21, ARHGAP26, ARHGAP32, ARHGAP35, ARHGAP44, ARHGDIA, ARHGEF11, ARHGEF12, ARHGEF2, ARHGEF4, ARHGEF7, ARL15, ARL3, ARL6IP5, ARL8A, ARL8B, ARMC1, ARMC10, ARMCX3, ARPC1A, ARPC2, ARPC3, ARPC4, ARPC5, ARPC5L, ARRB1, ARSA, ASAH1, ASAP1, ASMTL, ASPA, ASPH, ASPSCR1, ASRGL1, ASS1, ASTN1, ATAD1, ATAD3A, ATAT1, ATCAY, ATG3, ATG4B, ATG5, ATG7, ATIC, ATL1, ATL2, ATOX1, ATP1A1, ATP1A2, ATP1A3, ATP1B1, ATP1B2, ATP1B3, ATP2A2, ATP2B1, ATP2B2, ATP2B3, ATP2B4, ATP2C1, ATP5F1A, ATP5F1B, ATP5F1C, ATP5F1D, ATP6AP1, ATP6V0A1, ATP6V0D1, ATP6V0D2, ATP6V1A, ATP6V1B2, ATP6V1C1, ATP6V1D, ATP6V1E1, ATP6V1F, ATP6V1G1, ATP6V1H, ATP8A1, ATP9A, ATPAF1, ATXN10, ATXN2L, AUH, AVL9, B2M, B4GAT1, BABAM2, BAD, BAG3, BAG5, BAIAP2, BASP1, BCAM, BCAN, BCAP29, BCAP31, BCAS1, BCAS3, BCAT1, BCKDHA, BCL2L13, BCLAF1, BCS1L, BDH1, BDH2, BGN, BIN1, BKGD, BLVRA, BLVRB, BPHL, BPNT1, BRI3BP, BRK1, BRSK1, BRSK2, BSG, BSN, BUB3, BZW1, C11orf68, C12orf57, C1QBP, C1QC, C2CD2, C2CD2L, C2CD4C, C2CD5, C3, CA1, CA2, CA4, CAB39, CAB39L, CABP1, CACNA2D1, CACNA2D2, CACNA2D3, CACNB1, CACNB3, CACNG3, CACYBP, CADM1, CADM2, CADM3, CADM4, CADPS, CADPS2, CALB1, CALB2, CALCOCO1, CALM1, CALR, CALU, CAMK1, CAMK1D, CAMK2A, CAMK2B, CAMK2D, CAMK2G, CAMK4, CAMKK1, CAMKK2, CAMKV, CAMSAP2, CAMSAP3, CAND1, CANX, CAP1, CAP2, CAPG, CAPN1, CAPN2, CAPN5, CAPNS1, CAPRIN1, CAPZA1, CAPZA2, CAPZB, CARMIL2, CARNS1, CARS1, CASK, CASKIN1, CAST, CAT, CAV1, CAVIN1, CAVIN2, CBR1, CBR3, CC2D1A, CCAR2, CCDC124, CCDC136, CCDC6, CCNY, CCT2, CCT3, CCT4, CCT5, CCT6A, CCT6B, CCT7, CCT8, CD200, CD44, CD47, CD59, CD81, CD82, CD9, CDC37, CDC42, CDC42BPB, CDC42EP4, CDC50A, CDH10, CDH13, CDH2, CDIPT, CDK5, CDS2, CELF2, CEND1, CENPV, CEP170, CEP170B, CEP41, CETN2, CFL1, CFL2, CHCHD3, CHCHD6, CHGA, CHGB, CHID1, CHL1, CHMP2A, CHMP4B, CHMP5, CHMP6, CHORDC1, CHP1, CIB1, CIRBP, CISD1, CISD2, CIT, CKAP4, CKAP5, CKB, CKM, CKMT1A, CLASP1, CLASP2, CLCN6, CLDN11, CLIC4, CLIP1, CLIP2, CLPB, CLPTM1, CLSTN1, CLSTN3, CLTA, CLTB, CLTC, CLU, CLYBL, CMAS, CMBL, CMPK1, CNDP1, CNDP2, CNN1, CNN3, CNOT12, CNP, CNRIP1, CNTFR, CNTN1, CNTN2, CNTNAP1, CNTNAP2, CNTNAP5, COA6, COASY, COL12A1, COL14A1, COL18A1, COL1A1, COL1A2, COL4A1, COL4A2, COL6A1, COL6A2, COL6A3, COMT, COPA, COPB1, COPB2, COPG1, COPG2, COPS2, COPS3, COPS4, COPS5, COPS6, COPS7A, COPS8, COQ3, COQ5, COQ7, COQ9, CORO1A, CORO1B, CORO1C, CORO2B, CORO7-PAM16, COTL1, COX20, COX4I1, COX5A, COX5B, COX6B1, COX6C, COX7A1, COX7A2, COX7A2L, COXFA4, CP, CPE, CPLX1, CPLX2, CPNE1, CPNE3, CPNE4, CPNE5, CPNE6, CPPED1, CPSF6, CPT1A, CPT2, CRABP1, CRACDL, CRAT, CRBN, CRELD1, CRK, CRKL, CRMP1, CRTAC1, CRYAB, CRYL1, CRYM, CRYZ, CRYZL1, CS, CSDE1, CSE1L, CSNK2A1, CSNK2A2, CSNK2B, CSRP1, CST3, CSTB, CTBP1, CTBP2, CTNNA1, CTNNA2, CTNNB1, CTNND1, CTNND2, CTSB, CTSD, CTTN, CTTNBP2, CUL1, CUL2, CUL3, CUL5, CXADR, CYB5A, CYB5B, CYB5R1, CYB5R3, CYBRD1, CYC1, CYCS, CYFIP2, CYRIA, CYRIB, D2HGDH, DAAM2, DAG1, DAGLA, DARS1, DBI, DBN1, DBNL, DBT, DCLK1, DCLK2, DCPH1, DCTN1, DCTN2, DCTN3, DCTN4, DCXR, DDAH1, DDB1, DDI2, DDOST, DDRGK1, DDTL, DDX1, DDX17, DDX19A, DDX39B, DDX3X, DDX5, DDX6, DECR1, DEFA1, DENR, DES, DFFA, DGKB, DGKI, DGKQ, DGLUCY, DHRS7, DHRS7B, DHX15, DHX30, DHX36, DHX9, DIABLO, DIP2B, DIP2C, DIRAS1, DIRAS2, DKK3, DLAT, DLD, DLG1, DLG2, DLG3, DLG4, DLGAP1, DLGAP3, DLGAP4, DLST, DMD, DMTN, DMXL2, DNAJA1, DNAJA2, DNAJA3, DNAJB1, DNAJB11, DNAJB2, DNAJB4, DNAJB6, DNAJC11, DNAJC13, DNAJC5, DNAJC6, DNM1, DNM1L, DNM2, DNM3, DOC2A, DPP10, DPP3, DPP6, DPYSL2, DPYSL3, DPYSL4, DPYSL5, DRG1, DRG2, DST, DSTN, DTD1, DTNA, DUSP3, DUT, DYNC1H1, DYNC1I1, DYNC1I2, DYNC1LI1, DYNC1LI2, DYNLL1, DYNLL2, DYNLRB1, ECH1, ECHDC1, ECHS1, ECI1, ECI2, EDF1, EEA1, EEF1A1, EEF1A2, EEF1B2, EEF1D, EEF1G, EEF2, EFHD2, EFR3B, EFTUD2, EHD1, EHD2, EHD3, EIF1B, EIF2AK2, EIF2S1, EIF2S2, EIF2S3, EIF3A, EIF3B, EIF3CL, EIF3D, EIF3F, EIF3G, EIF3I, EIF3J, EIF3K, EIF3L, EIF4A1, EIF4A2, EIF4A3, EIF4B, EIF4E, EIF4G1, EIF4G3, EIF4H, EIF5, EIF5A, EIF6, ELAVL1, ELAVL2, ELAVL4, ELMO1, ELMO2, ELOB, ELOC, EMC1, EMC2, EMD, ENDOD1, ENO1, ENO2, ENOPH1, ENPP4, ENPP6, ENSA, ENTPD3, EPB41, EPB41L1, EPB41L2, EPB41L3, EPB42, EPHA4, EPHB2, EPHB3, EPHX1, EPM2AIP1, EPN1, EPN2, EPRS1, EPS15, EPS15L1, ERAP1, ERC1, ERC2, ERLIN2, ERMN, ERO1A, ERP29, ERP44, ESD, ESYT1, ESYT2, ETF1, ETFA, ETFB, ETHE1, EVL, EWSR1, EXOC1, EXOC2, EXOC4, EXOC5, EXOC7, EXOC8, EXOG, EZR, F13A1, FAAH, FABP3, FABP5, FABP7, FAF2, FAH, FAHD1, FAHD2A, FAM114A2, FAM120A, FAM131B, FAM162A, FAM169A, FAM171A2, FAM171B, FAM3C, FARP1, FARSA, FARSB, FASN, FBN1, FBXL16, FBXO2, FBXO41, FDPS, FECH, FGA, FGB, FGF1, FGG, FH, FHIT, FHL1, FIBP, FIS1, FKBP1A, FKBP1B, FKBP2, FKBP3, FKBP4, FKBP8, FLNA, FLNB, FLOT1, FLOT2, FMN2, FMNL2, FMOD, FN1, FN3K, FOLH1, FRRS1L, FSCN1, FSD1, FTH1, FTL, FUBP1, FUNDC2, FUS, FXYD6, FXYD7, FYN, G3BP2, G6PD, GAA, GABARAPL2, GABBR1, GABBR2, GABRA1, GABRA5, GABRB2, GABRB3, GAD2, GALE, GALK1, GAMT, GANAB, GAP43, GAPDH, GARS1, GART, GAS7, GATD1, GATM, GC, GCDH, GCSH, GDA, GDAP1, GDAP1L1, GDI1, GDI2, GDPD1, GET4, GFAP, GFRA2, GGCT, GGH, GGT5, GGT7, GID8, GIPC1, GIT1, GJA1, GK, GLB1, GLG1, GLIPR2, GLO1, GLOD4, GLRX, GLRX3, GLRX5, GLS, GLTP, GLUD1, GLUL, GMDS, GMFB, GMPPB, GMPR2, GMPS, GNA11, GNA13, GNA14, GNAI1, GNAI2, GNAI3, GNAO1, GNAQ, GNAS, GNAZ, GNB1, GNB2, GNB4, GNB5, GNG10, GNG12, GNG3, GNG4, GNG7, GNL1, GNPDA1, GNPDA2, GOLGA3, GORASP2, GOT1, GOT2, GPC1, GPD1L, GPD2, GPHN, GPI, GPM6A, GPM6B, GPR158, GPRIN1, GPS1, GPX1, GPX4, GRB2, GRHPR, GRIA2, GRIA3, GRIA4, GRIN1, GRIPAP1, GRK2, GRM2, GRM3, GRM5, GRPEL1, GSK3A, GSK3B, GSN, GSR, GSS, GSTK1, GSTM2, GSTM3, GSTM4, GSTM5, GSTO1, GSTP1, GSTT2, GUCY1B1, GYG1, H1-0, H1-10, H1-2, H1-4, H2AZ1, H2BC11, H2BC12, H3-7, HACD3, HACL2, HADH, HADHA, HADHB, HAGH, HAPLN1, HAPLN2, HAPLN4, HARS1, HARS2, HBA1, HBB, HBD, HBG1, HCN2, HDGF, HDGFL2, HDGFL3, HDHD2, HDHD3, HDLBP, HEBP1, HEBP2, HECTD4, HECW2, HEPACAM, HGS, HIBADH, HIBCH, HINT1, HINT2, HINT3, HIP1R, HK1, HLA-A, HMGB1, HMOX2, HNMT, HNRNPA0, HNRNPA1, HNRNPA2B1, HNRNPA3, HNRNPC, HNRNPD, HNRNPDL, HNRNPH1, HNRNPH2, HNRNPH3, HNRNPK, HNRNPL, HNRNPLL, HNRNPM, HNRNPR, HNRNPU, HNRNPUL2, HOMER1, HOOK3, HP, HP1BP3, HPCA, HPCAL1, HPCAL4, HPRT1, HPX, HRAS, HRG, HSD17B10, HSD17B11, HSD17B12, HSD17B4, HSDL1, HSDL2, HSP90AA1, HSP90AB1, HSP90B1, HSPA12A, HSPA13, HSPA1A, HSPA2, HSPA4, HSPA4L, HSPA5, HSPA6, HSPA8, HSPA9, HSPB1, HSPBP1, HSPD1, HSPE1, HSPG2, HSPH1, HTRA1, HTRA2, HTT, HUWE1, HYCC2, HYOU1, IAH1, IARS1, IARS2, IBA57, ICAM5, IDH1, IDH2, IDH3A, IDH3B, IDH3G, IGBP1, IGSF21, IGSF8, IGSF9B, ILF2, ILF3, ILK, IMMT, IMPA1, IMPDH2, INA, INF2, INPP1, INPP4A, INPP5A, IPO5, IPO7, IPO9, IQGAP1, IQSEC1, IQSEC2, IRGQ, ISCU, ISOC1, ISOC2, IST1, ITFG1, ITGAV, ITGB1, ITGB8, ITIH2, ITIH4, ITPA, ITPKA, ITPR1, ITPR3, ITSN1, IVD, JAM3, JPT1, JUP, KARS1, KATNB1, KBTBD11, KCNA2, KCNA3, KCNAB2, KCNMA1, KCTD12, KCTD16, KDSR, KGD4, KHDRBS1, KHSRP, KIAA0513, KIAA1217, KIAA1549, KIF1A, KIF21A, KIF2A, KIF3A, KIF3B, KIF5A, KIF5B, KIF5C, KIFAP3, KLC1, KLC2, KNG1, KPNA3, KPNA4, KPNB1, KRAS, KRT1, KRT10, KRT14, KRT2, KRT9, KTN1, KYAT3, L1CAM, L2HGDH, LAMA2, LAMA5, LAMB2, LAMC1, LAMP2, LAMTOR1, LANCL1, LANCL2, LAP3, LARS1, LASP1, LCMT1, LCP1, LDHA, LDHB, LETM1, LGALS1, LGALS3, LGALS3BP, LGALSL, LGI1, LGI3, LGI4, LHPP, LIMCH1, LIN7A, LINGO1, LLGL1, LMAN2, LMNA, LMNB2, LMO7, LNPK, LONP1, LPCAT1, LPCAT4, LPP, LRP1, LRPAP1, LRPPRC, LRRC40, LRRC47, LRRC57, LRRC59, LRRC8A, LRRFIP1, LSAMP, LSM3, LSM8, LTA4H, LY6H, LZTFL1, MACF1, MACROD1, MACROH2A1, MADD, MAG, MAGI1, MAGI2, MAOA, MAOB, MAP1A, MAP1B, MAP1LC3A, MAP1LC3B2, MAP1S, MAP2, MAP2K1, MAP2K2, MAP2K4, MAP2K6, MAP4, MAP6, MAP6D1, MAP7D1, MAPK1, MAPK10, MAPK3, MAPK8IP3, MAPRE1, MAPRE2, MAPRE3, MAPT, MARCKSL1, MARK1, MARK2, MARS1, MAT2A, MAT2B, MATR3, MBLAC2, MBOAT7, MBP, MCAM, MCCC1, MCCC2, MCTS1, MDH1, MDH2, ME1, ME2, ME3, MECP2, MECR, METTL26, MFF, MFN2, MFSD6, MGLL, MGST3, MICAL3, MICU3, MIF, MINK1, MIX23, MLC1, MLEC, MLF2, MMS19, MOGS, MON2, MPC2, MPI, MPP1, MPP2, MPRIP, MPST, MRAS, MROH1, MRPL49, MRPS27, MSI2, MSN, MTAP, MTARC2, MTCH1, MTCH2, MTCL3, MTDH, MTFR1L, MTHFD1, MTMR10, MTOR, MTPN, MTX1, MTX2, MTX3, MVD, MVP, MX1, MYADM, MYDGF, MYH10, MYH11, MYH14, MYH9, MYL12B, MYL6, MYL6B, MYO18A, MYO1C, MYO1D, MYO5A, MYO6, NACA, NADK2, NAE1, NAGK, NAMPT, NANS, NAP1L1, NAP1L4, NAPA, NAPB, NAPEPLD, NAPG, NARS1, NAXD, NAXE, NBAS, NBEA, NCALD, NCAM1, NCAM2, NCAN, NCDN, NCEH1, NCK2, NCKAP1, NCKIPSD, NCLN, NCOA7, NCS1, NDEL1, NDRG1, NDRG2, NDRG3, NDRG4, NDUFA10, NDUFA11, NDUFA12, NDUFA13, NDUFA2, NDUFA5, NDUFA6, NDUFA7, NDUFA8, NDUFA9, NDUFAB1, NDUFB10, NDUFB11, NDUFB3, NDUFB4, NDUFB5, NDUFB6, NDUFB7, NDUFB8, NDUFB9, NDUFC2, NDUFS1, NDUFS2, NDUFS3, NDUFS4, NDUFS5, NDUFS6, NDUFS8, NDUFV1, NDUFV2, NEBL, NECAB1, NECAB2, NECAP1, NECTIN1, NEFH, NEFM, NEGR1, NENF, NEO1, NF1, NFASC, NFS1, NFU1, NGEF, NHERF1, NHERF2, NID1, NIF3L1, NIPSNAP1, NIPSNAP2, NIPSNAP3A, NISCH, NIT1, NIT2, NLN, NME1, NME1-NME2, NME3, NMT1, NNT, NOMO3, NONO, NOP56, NOP58, NOVA1, NOVA2, NPEPPS, NPLOC4, NPM1, NPTN, NPTX1, NPTXR, NQO1, NQO2, NRBP1, NRCAM, NRGN, NRN1, NRXN1, NRXN2, NRXN3, NSF, NSFL1C, NT5C, NT5C2, NT5DC1, NT5DC3, NTM, NTPCR, NTRK2, NUCB1, NUCB2, NUCKS1, NUCLEOLIN, NUDC, NUDCD2, NUDCD3, NUDT14, NUDT16, NUDT21, NUDT3, NUDT4, NUDT5, NUMA1, NUMBL, NUP62, NUP93, NUTF2, OAT, OCIAD1, OGDH, OGDHL, OGFR, OGT, OLA1, OLFM1, OMG, OPA1, OPALIN, OPCML, OPTN, OSBP, OSBPL1A, OSBPL2, OSBPL8, OSTF1, OTUB1, OXCT1, OXR1, OXSR1, P4HB, PA2G4, PABPC1, PACS1, PACS2, PACSIN1, PACSIN2, PADI2, PAFAH1B1, PAFAH1B2, PAFAH1B3, PAICS, PAIP1, PAK1, PAK2, PALM, PALS2, PAM, PANK4, PARK7, PARP1, PARVA, PBXIP1, PC, PCBD1, PCBP1, PCBP2, PCCA, PCCB, PCDH1, PCDH7, PCDH9, PCLO, PCMT1, PCNP, PCP4, PCSK1, PCSK1N, PCYOX1, PCYOX1L, PCYT2, PDAP1, PDCD5, PDCD6, PDCD6IP, PDE12, PDE1A, PDE1B, PDE2A, PDHA1, PDHB, PDHX, PDIA3, PDIA4, PDIA6, PDK2, PDK3, PDLIM7, PDPK1, PDXK, PDXP, PEA15, PEBP1, PEF1, PEPD, PEX11B, PEX14, PEX5L, PFDN2, PFDN4, PFDN5, PFDN6, PFKFB2, PFKL, PFKM, PFKP, PFN1, PGAM1, PGAM2, PGAM5, PGD, PGK1, PGLS, PGM1, PGM2, PGM2L1, PGM3, PGP, PGRMC1, PGRMC2, PHACTR1, PHB1, PHB2, PHF24, PHGDH, PHPT1, PHYHIP, PHYHIPL, PI4KA, PICALM, PICK1, PIK3R1, PIK3R4, PIN1, PIP4K2A, PIP4K2C, PIP5K1C, PIR, PITHD1, PITPNA, PITPNB, PITPNM1, PITPNM3, PITRM1, PKM, PLAA, PLCB1, PLCD1, PLCL1, PLCXD3, PLD3, PLEC, PLEKHB1, PLIN3, PLLP, PLP1, PLPBP, PLPP3, PLS3, PLXNA1, PLXNA4, PLXNB1, PLXNB2, PMM1, PMP2, PMPCA, PMPCB, PMVK, PNMA8B, PNP, PNPLA6, PNPLA8, PNPO, PON2, PPA1, PPA2, PPAT, PPFIA1, PPFIA2, PPFIA3, PPIA, PPIB, PPID, PPM1A, PPM1B, PPM1E, PPM1H, PPME1, PPP1CB, PPP1R12A, PPP1R1B, PPP1R21, PPP1R3F, PPP1R7, PPP1R9A, PPP1R9B, PPP2CA, PPP2CB, PPP2R1A, PPP2R2A, PPP2R2D, PPP2R5B, PPP2R5C, PPP2R5D, PPP2R5E, PPP3CA, PPP3CB, PPP3R1, PPP5C, PPP6R2, PPT1, PRAF2, PRDX1, PRDX2, PRDX3, PRDX4, PRDX5, PRDX6, PRELP, PREP, PREPL, PREX1, PRKAA1, PRKACA, PRKACB, PRKAG1, PRKAR1A, PRKAR1B, PRKAR2A, PRKAR2B, PRKCB, PRKCE, PRKCG, PRKCSH, PRKDC, PRKRA, PRMT1, PRMT5, PRNP, PRODH, PRPF19, PRPF8, PRPH, PRPS1, PRPS2, PRPSAP1, PRPSAP2, PRR36, PRRT2, PRRT3, PRUNE1, PRUNE2, PSAP, PSAT1, PSD3, PSIP1, PSMA1, PSMA2, PSMA3, PSMA4, PSMA5, PSMA6, PSMA7, PSMB1, PSMB2, PSMB4, PSMB5, PSMB6, PSMB7, PSMC1, PSMC2, PSMC3, PSMC4, PSMC5, PSMC6, PSMD1, PSMD11, PSMD12, PSMD13, PSMD2, PSMD3, PSMD4, PSMD6, PSMD7, PSMD9, PSME1, PSPC1, PTBP2, PTGDS, PTGES2, PTGES3, PTGR1, PTGR3, PTK2, PTK2B, PTMA, PTMS, PTPA, PTPN11, PTPN23, PTPRD, PTPRE, PTPRF, PTPRN, PTPRN2, PTPRS, PTPRZ1, PTRHD1, PUDP, PURA, PURB, PVALB, PYCR3, PYGB, PYGL, PYGM, PYM1, QARS1, QDPR, QKI, QNG1, RAB10, RAB11B, RAB11FIP5, RAB12, RAB14, RAB15, RAB18, RAB1A, RAB1B, RAB21, RAB23, RAB27B, RAB2A, RAB2B, RAB31, RAB35, RAB37, RAB39B, RAB3A, RAB3B, RAB3C, RAB3D, RAB3GAP1, RAB3GAP2, RAB4A, RAB4B, RAB5A, RAB5B, RAB5C, RAB6A, RAB6B, RAB7A, RAB8A, RAB8B, RAB9A, RABEP1, RABGAP1, RABGGTA, RABL6, RAC1, RACK1, RAD23A, RAD23B, RALA, RALGAPA1, RALGAPB, RAN, RANBP1, RANBP2, RANBP6, RANBP9, RANGAP1, RAP1A, RAP1B, RAP1GAP, RAP1GAP2, RAP1GDS1, RAP2A, RAP2B, RAP2C, RAPGEF2, RAPGEF4, RARS1, RASA1, RASAL1, RASGRF2, RBBP4, RBM14, RBM39, RBM8A, RBMX, RBP1, RCN1, RCN2, RDH11, RDH13, RDH14, RDX, REEP5, REPS1, RETREG2, RETREG3, RFTN1, RGN, RGS6, RGS7, RGS7BP, RHEB, RHOA, RHOB, RHOG, RHOT1, RIC8A, RIDA, RIMBP2, RIMS1, RIMS3, RMDN3, RNF170, RNH1, RNPEP, ROCK2, ROGDI, RPA3, RPH3A, RPL10, RPL10A, RPL11, RPL12, RPL13, RPL13A, RPL14, RPL17, RPL18, RPL18A, RPL19, RPL21, RPL22, RPL23A, RPL24, RPL27, RPL27A, RPL3, RPL30, RPL31, RPL32, RPL38, RPL4, RPL5, RPL6, RPL7, RPL7A, RPL8, RPLP0, RPLP2, RPN1, RPN2, RPS10, RPS11, RPS12, RPS13, RPS14, RPS15A, RPS16, RPS17, RPS19, RPS2, RPS20, RPS21, RPS25, RPS28, RPS3, RPS3A, RPS4X, RPS5, RPS6, RPS6KA2, RPS7, RPS8, RPS9, RPSA, RPTOR, RRAGC, RRAS, RRBP1, RTCA, RTCB, RTN1, RTN3, RTN4, RTRAF, RUFY3, RUVBL1, RUVBL2, RYR2, S100A1, S100A11, S100A13, S100A16, S100A9, S100B, SACM1L, SAFB, SAMHD1, SAMM50, SAR1A, SARNP, SARS1, SARS2, SBF1, SCAI, SCAMP1, SCAMP3, SCAMP5, SCARB2, SCCPDH, SCD5, SCFD1, SCG2, SCG3, SCG5, SCN1A, SCN2A, SCN2B, SCRN1, SCRN3, SCYL1, SDHA, SDHB, SDR39U1, SEC13, SEC14L2, SEC22B, SEC23A, SEC24B, SEC24C, SEC31A, SEC61B, SELENBP1, SELENOM, SERBP1, SERINC1, SERPINA1, SERPINA3, SERPINB1, SERPINB6, SERPINE2, SERPINF1, SERPING1, SET, SEZ6L2, SF3B1, SF3B2, SF3B3, SFN, SFPQ, SFXN1, SFXN3, SFXN5, SGIP1, SGSM1, SGTA, SGTB, SH3BGRL, SH3BGRL2, SH3BGRL3, SH3GL1, SH3GL2, SH3GL3, SH3GLB1, SH3GLB2, SH3KBP1, SHANK2, SHANK3, SHTN1, SIRPA, SIRPB1, SIRT2, SIRT3, SIRT5, SKIC2, SKP1, SLC12A2, SLC12A5, SLC16A7, SLC17A7, SLC1A2, SLC1A3, SLC1A4, SLC24A2, SLC25A11, SLC25A12, SLC25A13, SLC25A18, SLC25A22, SLC25A25, SLC25A27, SLC25A3, SLC25A4, SLC25A46, SLC25A5, SLC25A6, SLC27A4, SLC2A1, SLC2A13, SLC2A3, SLC30A3, SLC30A9, SLC32A1, SLC3A2, SLC41A3, SLC44A1, SLC44A2, SLC4A1, SLC4A10, SLC4A4, SLC6A1, SLC6A11, SLC6A17, SLC7A14, SLC7A5, SLC8A1, SLC8A2, SLC9A1, SLC9A6, SLK, SMAP1, SMAP2, SMARCC2, SMS, SNAP25, SNAP29, SNAP91, SNAPIN, SNCA, SNCB, SNCG, SND1, SNPH, SNRNP200, SNRPA1, SNRPD1, SNRPD2, SNRPD3, SNRPE, SNRPF, SNTA1, SNX1, SNX12, SNX2, SNX3, SNX4, SNX5, SNX6, SOD3, SORBS1, SORBS2, SORD, SORT1, SPAG9, SPARCL1, SPATA20, SPR, SPRYD4, SPTA1, SPTAN1, SPTB, SPTBN1, SPTBN2, SPTBN4, SQSTM1, SRC, SRGAP2, SRGAP3, SRI, SRM, SRP14, SRP54, SRP68, SRP72, SRP9, SRPK2, SRPRB, SRR, SRSF1, SRSF10, SRSF11, SRSF2, SRSF3, SRSF4, SRSF7, SSB, SSBP1, SSR1, SSR4, ST13, STAM, STAM2, STAT1, STIM1, STIP1, STK32C, STK39, STMN1, STOM, STOML2, STRAP, STRN, STRN3, STUB1, STUM, STX12, STX1A, STX1B, STX6, STX7, STX8, STXBP1, STXBP3, STXBP5, STXBP5L, STXBP6, SUB1, SUCLA2, SUCLG1, SUCLG2, SUGT1, SULT4A1, SURF4, SV2A, SV2B, SVIP, SYAP1, SYN1, SYN2, SYN3, SYNCRIP, SYNE1, SYNGAP1, SYNGR1, SYNGR3, SYNJ1, SYNPO, SYNPO2, SYNPR, SYP, SYT1, SYT11, SYT12, SYT2, SYT5, SYT7, TACC1, TACO1, TAGLN, TAGLN2, TAGLN3, TALDO1, TAMM41, TANC2, TAOK1, TARDBP, TARS1, TARS3, TBC1D10B, TBC1D17, TBC1D24, TBC1D9B, TBCA, TBCB, TBCD, TCEAL3, TCEAL5, TCP1, TCP11L1, TDRKH, TECPR1, TECR, TERF2IP, TF, TFAM, TFG, TGM2, TGOLN2, THNSL1, THOP1, THRAP3, THY1, TIAM2, TIGAR, TIMM13, TIMM29, TIMM44, TIMM50, TIMM8A, TIMM9, TINAGL1, TJP1, TKFC, TKT, TLN1, TLN2, TM9SF2, TMED10, TMED9, TMEM11, TMEM126A, TMEM163, TMEM245, TMEM33, TMEM35A, TMEM65, TMLHE, TMOD1, TMOD2, TMPO, TMSB4X, TMT1A, TMX1, TMX3, TMX4, TNC, TNPO1, TNPO2, TNPO3, TNR, TNS3, TOLLIP, TOM1, TOM1L2, TOMM22, TOMM34, TOMM40L, TOMM70, TOP2B, TPBG, TPD52, TPD52L2, TPI1, TPM1, TPM2, TPM3, TPM4, TPP2, TPPP, TPPP3, TPR, TPRG1L, TPT1, TRA2B, TRAP1, TRAPPC3, TRAPPC4, TRAPPC6B, TRIM2, TRIM28, TRIM3, TRIM46, TRIM9, TRIO, TSC2, TSC22D1, TSFM, TSLIG3A, TSLIG3B, TSN, TST, TTC1, TTC7B, TTPAL, TTYH1, TUBA4A, TUBA8, TUBB2A, TUBB2B, TUBB3, TUBB4A, TUBB4B, TUBB6, TUBB8, TUBG1, TUFM, TWF2, TXN, TXNDC12, TXNDC17, TXNDC5, TXNL1, TXNRD1, TXNRD2, U2AF2, UBA1, UBA2, UBA3, UBA5, UBA6, UBAP2L, UBB, UBE2I, UBE2K, UBE2L3, UBE2M, UBE2N, UBE2O, UBE2V1, UBE3A, UBE4A, UBL4A, UBQLN1, UBQLN2, UBQLN4, UBR4, UBXN1, UBXN6, UCHL1, UCHL3, UFD1, UGGT1, UGP2, UNC13A, UPF1, UQCC1, UQCC2, UQCRB, UQCRC1, UQCRC2, UQCRFS1, UQCRH, UQCRQ, USO1, USP11, USP14, USP47, USP5, USP7, USP9X, VAC14, VAMP1, VAMP2, VAMP3, VAPA, VAPB, VAT1, VAT1L, VBP1, VCAN, VCL, VCP, VCPIP1, VDAC1, VDAC2, VDAC3, VGF, VIM, VPS13C, VPS18, VPS25, VPS26A, VPS26B, VPS28, VPS29, VPS33A, VPS33B, VPS35, VPS45, VPS4B, VPS50, VPS51, VSNL1, VTA1, VTN, WARS1, WASF1, WASF3, WASHC2A, WASHC4, WASHC5, WASL, WBP2, WDFY1, WDR1, WDR13, WDR37, WDR44, WDR47, WDR48, WDR7, WDR77, WFS1, WIPF2, XPNPEP1, XPO1, XPO7, XPOT, XRCC5, XRCC6, YARS1, YBX1, YKT6, YWHAB, YWHAE, YWHAG, YWHAH, YWHAQ, YWHAZ, ZPR1, ZYG11B, ZYX
